Paper: PMC3541249
Gene lists read by software from the paper's tables and supplementary files (Rummagene). Names were converted to human gene symbols, whatever the organism studied; row order is not kept.

Column: 1472-6947-12-148.nxml--Gene_or_protein
Caption: in our retrieval system returns 10790 Medline abstracts mentioning at least one gene concept (**2**)  Spot check of NSCLC genes/proteins for their relevance to biomarker applicability and evidenceP53VEGFABCL2PCNAVEGFCPTGS2CDKN1BDNAJB4CDK2
Genes (9): BCL2, CDKN1B, CDK2, TP53, VEGFC, VEGFA, PTGS2, DNAJB4, PCNA
